Paper: PMC12293328
Source: Rummagene, which extracts columns of genes from supplementary tables. Genes are given as human symbols even where the study used another organism, and not in the table's order.

Column: cimb-47-00496.nxml-Table_2-Hub_Gene
Genes (5): ADAM12, MET, QKI, SEC23A, ZEB2
